Paper: PMC10777749
Gene lists read by software from the paper's tables and supplementary files (Rummagene). Names were converted to human gene symbols, whatever the organism studied; row order is not kept.

Column: IWJ-21-e14345.nxml--Gene_symbol
Caption: samples were thawed, and quantitative changes in the amounts of P53, COLI, COLIII and AP‐**1**  Primers of genes JUN, COL1A1, COL3A1, TP53 and G6PD for performing quantitative reverse transcription polymerase chain reactionJUNCOL1A1COL3A1TP53G6PD
Genes (5): G6PD, TP53, COL3A1, COL1A1, JUN
